Gene lists read by software from the paper's tables and supplementary files (Rummagene). Names were converted to human gene symbols, whatever the organism studied; row order is not kept.

Genes (20): CCL2, CCL5, CXCL10, IFNG, IL10, IL13, IL15, IL17A, IL18, IL2, IL22, IL27, IL31, IL4, IL5, IL6, IL7, IL9, LTA, TNF
Column: 41392_2021_497_MOESM1_ESM.docx-0-Inflammatory_factors
Caption: located at coding sequences of S and M protein of SARS-CoV-2, respectively (Supplementary Fig. **S1a, b**)  Supplementary Information

Paper: PMC7897876
